Paper: PMC13721455
Gene lists read by software from the paper's tables and supplementary files (Rummagene). Names were converted to human gene symbols, whatever the organism studied; row order is not kept.

Column: 12909_2026_10061_MOESM1_ESM.docx-10-No
Genes (5): CENPX DIO2 UBA7 ACKR2 MAB21L3

Column: 12909_2026_10061_MOESM1_ESM.docx-12-No
Genes (5): ATP5PF F5 F3 F7 F2
